Paper: PMC12127107
Source: Rummagene, which extracts columns of genes from supplementary tables. Genes are given as human symbols even where the study used another organism, and not in the table's order.

Column: CAS-116-1537-s001.docx-1-Antibodies
Genes (10): PKM ACLY GAPDH TSG101 SCAP SREBF1 CD63 FASN CD9 ACACA
